Gene lists read by software from the paper's tables and supplementary files (Rummagene). Names were converted to human gene symbols, whatever the organism studied; row order is not kept.

Genes (12): CCR7 CD19 CD4 CD8A CXCR4 IL17A IL2 IL4 NCAM1 PTPRC TIGIT TNF
Column: EMS83356-supplement-S8.xlsx-Table_S6-Antigen
Caption: cryopreserved CSF and PBMC samples (Table S7) concurrently harvested from RRMS patients (Fig. 6A,B; **Table S8**)

Paper: PMC6689469
